Paper: PMC9354484
Gene lists read by software from the paper's tables and supplementary files (Rummagene). Names were converted to human gene symbols, whatever the organism studied; row order is not kept.

Column: Table_1.XLS-Table_S1-Unnamed_9
Caption: Included SNP locus information is provided in the **Supplementary Table**  Click here for additional data file
Genes (77): ADAMTS12 ADK AKNAD1 ALDH1B1 ALDOB ANKS1B BNC2 CACNA2D1 CACNA2D3 CLEC1A CNTN5 COLEC11 DMGDH DOCK8 DPP6 DSE EPDR1 ERCC5 EXOC4 F13A1 FAAP100 FSHB GLYATL3 GOLGA8M GXYLT2 H3-3B HKDC1 HS1BP3 HSD17B3 ICA1 IFT54 INSR ITPR2 KAZN KCNQ3 KIAA1549 LILRA4 LRFN2 LRRC27 MACROD2 MAP3K19 MET MEX3C NOLC1 NRG3 OSBPL1A PDCD5 PDSS2 PLCB1 PLXNC1 PRH1 PTGFRN RALGPS1 RALYL RFX3 RTN4 SEMA6A SH3RF1 SIRT3 SLC16A9 SLC22A5 SLC2A13 SLTM SNX3 SPEF2 SRGAP1 STK32C TAS1R2 TBC1D1 TBC1D5 TFAM TTC13 UBASH3B WWOX XK ZFPM2 ZMAT4
